Paper: PMC12067271
Source: Rummagene, which extracts columns of genes from supplementary tables. Genes are given as human symbols even where the study used another organism, and not in the table's order.

Column: pnas.2502978122.sapp.pdf-1-IRS1
Genes (7): LARGE1, MERTK, MTARC1, PNPLA3, SOD2, TM6SF2, TMC4
